Source: Rummagene, which extracts columns of genes from supplementary tables. Genes are given as human symbols even where the study used another organism, and not in the table's order.

Genes (47): IDI1, FASN, HMGCR, ELOVL4, NR1H2, FADS2, MVD, LSS, SC5D, ELOVL2, ACSL4, SCD, MVK, SREBF2, SREBF1, FDFT1, CYP27A1, GGPS1, FDPS, ACAT2, CYP51A1, HSD17B7, HMGCS2, ABCG1, NR1H3, CH25H, LBR, HMGCS1, NSDHL, ACOT2, TM7SF2, FADS1, MYLIP, SOAT2, PMVK, ABCA1, SQLE, ELOVL3, SOAT1, DHCR24, ACSL1, EBP, ELOVL5, MSMO1, DHCR7, ACSL3, CYP46A1
Column: Table1.xlsx-Supplementary_Figure_1-Gene_Symbol

Paper: PMC12521093
